Paper: PMC5995405
Source: Rummagene, which extracts columns of genes from supplementary tables. Genes are given as human symbols even where the study used another organism, and not in the table's order.

Column: pone.0198810.s004.docx-2-QN
Caption: The questionnaire (S1–**S4**)  Questionnaire on knowledge and practice of livestock workers about zoonotic tuberculosis prevention (Hausa).(DOCX)  Click here for additional data file
Genes (8): C9, C6, C5, C12orf57, C2, C3, C7, C4A
